Paper: PMC6079440
Gene lists read by software from the paper's tables and supplementary files (Rummagene). Names were converted to human gene symbols, whatever the organism studied; row order is not kept.

Column: JDR2018-2464652.nxml--Unnamed_0
Genes (12): ACADM, ADIPOQ, CIDEA, CPT1B, DGAT1, FASN, IL1B, NLRP3, PPARA, PPARGC1A, SERPINE1, TNF
